Gene lists read by software from the paper's tables and supplementary files (Rummagene). Names were converted to human gene symbols, whatever the organism studied; row order is not kept.

Genes (7): NANOG NRAS GAPDH PAX6 POU5F1 SOX2 AFP
Column: 12964_2018_307_MOESM1_ESM.docx-0-Genes
Caption: for estimating the relative mRNA expression levels. Primer sequences are listed in Additional file **1**  Table S1. Primer sequences (5′ to 3′) for qPCR using the SYBR Green system obtained from PrimerBank (https://pga.mgh.harvard.edu/primerbank/). Figure S1. Morphological changes of hiPSCs during 6 day culture of bFGF starvation. Figure S2. Quantitative western blot analysis of cell signaling in hiPSCs with different culture conditions. Figure S3. Subcellular distribution of ERK1/2. Figure S4. Specification and validation of RAS antibodies. (DOCX 2260 kb)

Paper: PMC6282345
